Paper: PMC5535279
Gene lists read by software from the paper's tables and supplementary files (Rummagene). Names were converted to human gene symbols, whatever the organism studied; row order is not kept.

Column: 40880_2017_228_MOESM1_ESM.xlsx-Sheet1-Table_S1_Abundance_of_genomic_short_hairpin_RNA_shRNA_fragments_under_different_conditions
Genes (772): CSK, CRHBP, OR5V1, RBMS1, ZMYND15, MMEL1, TLK1, RFC4, CDC42BPB, FEM1C, PPP1R11, RABL3, OR4C3, APOD, PPP6R3, GRID1, SH3KBP1, KATNAL1, RALB, PXDNL, AHCY, MAP3K9, GPM6A, CUL2, RAB11A, MS4A4A, EFR3A, RBM44, DPYSL5, SH3GL1, GRIA1, KLK14, RCVRN, TAGLN, STXBP6, CHD1, HEMK2, IQSEC2, ATR, THSD1, ATP5PO, COTL1, NINL, DSTYK, RHAG, ARK2C, TRIM2, NDNF, UCHL1, TERF2IP, PLEKHB1, WASF3, ENO3, MAPK9, KRT18, PARVG, TRAK1, KRTAP3-2, DNM1, ZNF48, HIF1AN, CCDC93, MAN2C1, VPS9D1, TBCA, MRPL45, ZNF793, ADGRG4, LAMC1, DOCK3, TNIP3, PANK3, CPA3, RND3, PIM3, ARHGDIG, NR1H4, ZNF106, GJD4, CPB2, HNRNPH3, CRABP2, ASB1, C12orf43, PRSS16, ZNF322, TMEM234, AKNA, PROK2, GRB2, TM2D3, RBKS, BRF2, NKX2-1, ODR4, CPAMD8, NETO1, PWP1, TAOK2, APOL2, MAN2B2, AFF2, H2BC5, ESM1, JUP, PRAME, DMRTC2, ORMDL1, ASCC2, CATSPERT, MRPS2, IFT140, CCDC17, OR2K2, SLBP, FIGNL1, ELAVL3, CUL5, PEX7, APPL2, RBBP8NL, SGCB, STK39, PRG2, PHLPP1, GCSAM, SCAMP1, FLT3, EXOC3L1, LRRTM4, PDZD9, IRF2, TRABD, ATM, HCAR3, SMYD2, TIE1, ATP2A1, HUNK, NAGK, ABCB4, BTF3, ZNF606, CYB5R4, TNK2, CSRP3, ELK3, SMPD1, CCDC3, DEF8, MRPL39, ZNF468, TRUB2, MS4A8, PRKD3, DGLUCY, OSBPL10, STXBP4, H4C13, RANBP3, PSAP, WSB2, KCNK18, PDCL2, UBE2Z, SPACA7, PLA1A, LYZ, HSD11B1, NDST1, NIBAN1, TMED4, PSMC3IP, TNIP1, MAGOH, EHMT1, ARAP1, HEXIM1, GUSB, IGFBPL1, CCND1, CAMP, ELP2, CCL2, C5orf24, MOSPD1, ZNF483, EBP, JARID2, CCDC50, RERE, IRX1, DNAAF4, CRTAM, EXOSC3, IFT54, LEPR, SAYSD1, ASIP, SP2, KIF21A, CHMP1B, SPECC1L, CPNE1, FILIP1, LHX3, EP400, CENPA, FER, CNTNAP1, HK1, LURAP1L, NT5C2, SH2D6, TMEM244, FAM167A, ABL1, PDE6B, MAGI3, BORCS7, PRKAG1, DKC1, ZBTB2, ARHGDIB, MUC7, RSL24D1, INO80C, FOXA3, CORIN, PDK1, GCC2, RFX4, DUS3L, POLR3G, SPHK2, KMT2E, PSMG1, PIKFYVE, TERF1, TDP1, TIMM21, C6orf62, CMPK1, UFL1, RANBP6, ITFG2, MRPS18A, PRDX4, CLK2, PARVA, TYRO3, CREM, SRY, HSF2BP, LRCH2, WNT1, BSN, GLA, TTN, ANK1, ASRGL1, IDH3G, GIGYF2, MTMR12, PCSK5, ATAD5, GRIK3, LMBR1, TXK, CKS1B, ARHGEF2, CLNK, ADAM28, KRT10, VSIG10, GM2A, GALR1, NFYA, RNASE6, LTF, PKN3, ZNF518A, LIG4, DDX50, PFKFB3, QPRT, RIMKLB, LETMD1, SLC25A4, TCFL5, GDI2, FGFR1, SGMS1, ZNF774, SGPP2, EIF2AK3, GAK, BLOC1S4, SNX4, SLC66A2, RANBP3L, TOE1, FAM114A2, TPRA1, CXorf66, RBP3, ZNF544, RPRD1B, CWC25, ATL1, DCAF11, MARCO, PLEKHF2, DDX49, CCDC178, FBXL19, MSI1, ASZ1, CHAF1B, B9D1, CHD7, CETP, MIER3, ELP1, MORN4, MYPOP, DHX36, ANO2, UGT1A10, MAPKAPK5, PDE1C, TNFSF11, HIP1, BEST2, XYLB, ACVR1B, BATF, TFAP4, SLC17A1, MMP9, PGBD2, GMNN, CDK8, IKZF1, DEFB118, SLC4A5, THAP3, DGKG, AGK, TAF6L, CNOT7, TEX9, PBLD, SAMD7, PLK2, GGH, CBX8, KDELR3, A4GALT, TK1, ZC3HAV1, SRSF8, COQ9, MYLK3, PDCD1, FMO4, XAGE1B, ACTC1, AGAP3, SEC11C, SNCAIP, CCN2, ATP8B1, FTH1, PHKB, INSRR, KRT39, PTP4A2, OBSCN, TRAPPC6B, STK24, PDILT, SSH3, DCC, SFSWAP, CDKN2D, ALKAL1, DPF2, WASHC4, C16orf78, IRAK1, DCUN1D2, CDADC1, KLHL7, B3GNT2, HIC2, KRTAP4-12, SNAP25, CORO1A, FGR, S100PBP, NLN, PRKAR1A, PLXNA4, ACSS2, BSPRY, NDFIP1, CCDC196, PIK3CB, SOCS7, SH3BGRL, KEAP1, SH3BP2, FOXM1, CCDC6, SLC25A42, PPM1B, MUSK, GET1, ZNF347, COIL, SAMD8, PRMT1, IHO1, ELMOD2, RET, ZNF546, DNMBP, REM1, MAGEA11, FKBP4, CIDEB, DDB2, DHX57, CYB5A, PUM3, RUFY2, PARD3, UFSP2, GALNT12, GTSF1, RHEBL1, CYP3A7, BPNT2, RPA1, MICALL1, KDM4C, CD38, FAR2, DNAJA3, MYO18A, ADAM33, PLA2G6, MRC2, C2orf15, EPB41L2, CA12, NDUFB10, DTX1, NSDHL, DCLRE1C, MSANTD3, KERA, TFEC, PGAM2, PRMT8, PRELID1, ACSF3, EYA1, PRKCG, ZNF560, PRAMEF1, GFAP, LRCH1, PLN, CXCL17, TAAR5, SH2D1B, WASF1, ARL6, RABGEF1, HDAC10, PRKG2, SNX13, CAPZA3, NUDT17, STN1, CAPN1, CDHR2, SFRP1, SPACA5, NEO1, NFATC4, SIK1, ATP2B2, PRKG1, PDE6C, NEUROD1, LAMP2, GRIK4, ETHE1, KIT, PARVB, BRIP1, CENPU, MLKL, FCGR3A, KNSTRN, POU4F1, PANK1, ZNF280B, TICRR, TAF10, TRIO, MYCBPAP, EVC, H1-8, LRRC8A, MAGOHB, DMBT1, RMND1, BRSK1, PRELP, WDR33, MSL2, MST1R, C11orf71, CRYAA, KLK10, AKAP3, MPDZ, NRK, NLRX1, KRT6A, MORF4L2, TOX2, FFAR4, WASL, MTF1, SMARCAD1, TMEM70, SERINC3, ZBTB9, ADH5, SUV39H1, HDHD5, KRTAP13-4, RNF150, MMP15, NFYC, KATNAL2, OTULIN, DSCAM, BTBD16, PGM1, DMGDH, SFTPA1, GSTM1, G3BP1, PDIK1L, NXNL2, DYRK1A, RXRB, MARK4, EIF4EBP2, VWA5A, FZD1, KIF4A, MIF4GD, RPGRIP1L, CLDN20, PDE3B, ADGRF4, CYP4F2, EPHA6, ARHGAP5, GLCCI1, SLC1A4, ZDHHC18, TRARG1, WAC, CPEB4, APBA2, TCIM, ARL1, ARIH2, TYW3, SGTB, TMPRSS4, ANKRD12, ENDOU, PLA2G5, CAPN7, HSPB6, BPIFA1, TPSB2, DIS3, TAF12, DNASE1L3, PRB4, REEP4, EIF1AY, IFT74, RIOX2, DOCK7, SLC16A1, PFN2, GPLD1, STIM2, NFKBIL1, MAU2, ZNF587, RASL11B, CHD6, TOP3A, CSNK1G2, BNC2, PRKD1, TAF1L, XRCC6, NHSL2, MRPS9, MCM4, NUDT15, TIMM50, OTUD6B, NACAD, RAB5IF, ERP27, KRTAP9-3, DNAJC3, ARL15, ALDH1L1, CYCS, SPRR3, KRT73, STK32C, IL17A, SCAF11, LCAT, ZBTB7A, CDAN1, RNF183, PIGA, PDCL3, MAP3K13, MAPKAPK3, HNF1A, UNKL, NAALADL2, PLK4, RNF44, LPP, CEP120, ARHGEF19, CYP1A2, BLOC1S1, TRPV6, MYLK, PANX2, MEN1, CPXM2, TMEM135, CDK13, CPB1, ZNF254, WIPI1, AHSA1, MARF1, AKT3, CDK6, MAGEB4, PHKA2, TRMT2B, THUMPD1, ZNF583, ZNF317, ESS2, NDST4, LAMA1, MAN1B1, SLC9D1, MAML3, AP2A2, CBLN1, CANT1, BCAR3, HAUS3, CA1, TBC1D4, VPS26C, HID1, IL1RAP, SIRT5, RNF213, DEFB106A, CASK, ACAD10, FRS2, CPNE2, ZFP1, AK5, SPEG, HSPA1L, COLGALT2, CDK9, VPS4B, GK, KITLG, CLK3, GPX3, ALOX12B, MSH5, MVK, CSN1S1, BCL9L, PASK, TFDP3, AIDA, HSPA2, HEATR4, GK5, PRKCB, CSNK1A1, GSK3A, THAP6, ARHGAP9, PYGL, VPS13A, YES1, FOXJ2, NRCAM, UXS1, DPH3, TSC2, CENPE, MEMO1, ABL2, SDF2L1, GLRX3, IQCB1, DNA2, TROAP, ZNF573, DCBLD1, RSPH1, TBCD, H4C2, TMSB15B, NUDT8, LRRC55, POMC, IGSF11, MB21D2, GKN2, GPI, SUZ12, TMPRSS6, EXD3, PTGR1, COX15, SAP30L, CST9, IMPDH1, LRFN4, HDAC7, CIMIP5, GNL2, NOA1, ZHX1, QSER1, ITGB1BP1
